Paper: PMC8172427
Gene lists read by software from the paper's tables and supplementary files (Rummagene). Names were converted to human gene symbols, whatever the organism studied; row order is not kept.

Column: v1.xml-Table_1-Gene
Genes (10): ARID1A BAP1 BRAF EGFR ERBB2 KRAS MET SMAD4 STK11 TP53
